Paper: PMC7020762
Gene lists read by software from the paper's tables and supplementary files (Rummagene). Names were converted to human gene symbols, whatever the organism studied; row order is not kept.

Column: medscimonit-26-e919035.nxml--Gene_symbol
Caption: essential genes with coefficients greater than zero were extracted as feature genes (Figure 6C, **Table 2**)  Details of the ten featured genes in ventilator-associated pneumonia (VAP)LTFMNDAFKBP5PDGFCGADD45AARHGDIAPPIBRGS2KIF3BCTSZ
Genes (10): ARHGDIA CTSZ FKBP5 GADD45A KIF3B LTF MNDA PDGFC PPIB RGS2
